Source: Rummagene, which extracts columns of genes from supplementary tables. Genes are given as human symbols even where the study used another organism, and not in the table's order.

Genes (7): AKR1C2, AKR1C3, AKR1C4, AKR1C1, UGT1A8, STS, HSD17B3
Column: jbc-26-60-s004.xls-jbc-26-60-s004-Supplementary_Table_4_AKR1C2_showed_the_highest_upregulation_of_steroid_hormone_biosynthesis
Caption: genes in steroid hormone biosynthesis, AKR1C2 showed the highest level of upregulation (Figure 1C, **Supplementary Table 4**)  Supplementary Table 4AKR1C2 showed the highest upregulation of steroid hormone biosynthesis

Genes (15): AKR1C4, PIP, AKR1C2, GAPDH, ALCAM, MCM2, CENPF, AKR1C3, BUB1, AKR1C1, AURKB, DHCR24, FANCG, APOD, IL6
Column: jbc-26-60-s001.xls-jbc-26-60-s001-Supplementary_Table_1_Information_on_used_primer_sequences
Caption: was constructed to contain sequences of specific short hairpin RNA (shRNA) targeting human AKR1C2 (**Supplementary Table 1**)  Supplementary Table 1Information on used primer sequences

Paper: PMC9981988
